Gene lists read by software from the paper's tables and supplementary files (Rummagene). Names were converted to human gene symbols, whatever the organism studied; row order is not kept.

Genes (21): ACTC1, ANKRD1, CSRP3, JPH2, KLF10, MYBPC3, MYH6, MYH7, MYLK2, MYOM1, NEXN, OBSCN, PDLIM3, RYR2, TCAP, TNNC1, TNNT2, TPM1, TRIM63, TTN, VCL
Column: EHF2-11-2234-s001.xlsx-Sheet1-Table_S1_The_details_of_four_GEO_datasets

Paper: PMC11287386
